Paper: PMC6117344
Source: Rummagene, which extracts columns of genes from supplementary tables. Genes are given as human symbols even where the study used another organism, and not in the table's order.

Column: 41598_2018_30989_MOESM1_ESM.docx-2-Antibody_Name
Caption: We then validated linifanib’s anti-miR-**1**  Supplementary Dataset
Genes (5): DICER1, HOXD10, KDR, PDGFRB, PTEN
